Paper: PMC6972609
Gene lists read by software from the paper's tables and supplementary files (Rummagene). Names were converted to human gene symbols, whatever the organism studied; row order is not kept.

Column: HUMU-41-196-s001.docx-1-Gene
Caption: Supporting information  Click here for additional data file
Genes (12): CRHR2, LDB3, GSG1L2, R3HCC1L, CRYGS, CYP2C8, PLD2, NKX2-3, TOPBP1, SLCO2A1, RXYLT1, CFAP52
